Paper: PMC5240434 (part 1 of 3)
Source: Rummagene, which extracts columns of genes from supplementary tables. Genes are given as human symbols even where the study used another organism, and not in the table's order.

Column: 12859_2016_1457_MOESM2_ESM.xlsx-SAM-Haniffa-Gene_Name
Genes (1244): TKFC, SGSH, CAMSAP2, RIN1, GNG7, APOBEC3G, FAM110A, RASAL3, PTPN12, GNG2, IL4R, RAF1, SLFN5, OSBPL5, SLC2A6, ASGR1, VEGFB, ERGIC1, RALGDS, FRG1, RCC2, ZBED1, TNNI2, MIF4GD, IRAG2, PCSK5, NEDD9, ACSS2, C11orf21, ITGAM, CD1A, FLT3, ADA, ARHGAP10, GPNMB, STX3, GATD3, SERPINF1, OPRL1, C9orf78, LTB4R, MYO18A, COQ10A, APH1B, DENND2D, CYP27A1, RLIG1, TGIF2, PAQR8, ETS1, ZFYVE1, TREM1, CKB, NUAK2, GPR162, SLC22A16, COTL1, TM6SF1, OXSR1, XBP1, SEMA4A, IL1RN, ARHGAP1, CLEC5A, PWWP2B, C3AR1, AIF1, MYADM, C17orf58, SLC25A25, TPPP3, HAUS4, ZFAND5, NOTCH1, SPOCK1, TLR5, SLC37A3, HDHD5, ORC2, TXNRD1, CYB561, ACAA1, TBL1X, ATRN, TAGLN, LONRF1, CETP, ST3GAL6, ENTPD6, NFE2L1, PIEZO1, CACNA2D3, CES1, GAS6, CDKN1C, SLC22A4, FLOT1, SWAP70, SLC25A1, RMC1, PSMB9, PALLD, KCTD3, SAT1, MYL6, HSD17B4, SLC50A1, RNF130, ITGB7, TP53I3, LPAR2, SP110, GPR183, BNIP3L, TXNDC12, ARHGAP9, XXYLT1, SP140, HES4, PPP1R17, PRXL2A, TMEM121B, TMEM186, MRPS18B, CNGB1, ENTREP3, GSDME, TNF, ABRACL, RAB11FIP1, TACC3, BCKDK, AIG1, PAQR6, RFFL, MAPK8IP3, PER3, RGS12, AHCTF1, FGD3, TSPYL2, TAOK3, S100A3, PSPC1, BRAT1, VIM, ASCL2, ARPC2, P2RY8, KLHL28, MGAT4B, KIAA1671, TUBA1C, OTULINL, IKBKE, PRIM1, FRAT2, NEURL1, EMB, ABHD5, CIRBP, ACY3, TRIT1, CEP78, TUBB, ARHGAP24, COMMD9, CCR1, TSR2, GLT1D1, HNRNPLL, ALDH2, NAAA, FADS1, RELL1, CATSPER1, SMARCD3, OMA1, FZD1, USP48, PFKP, CCBE1, PAM, DDX51, DYNLT1, ERI3, ZNF22, CA2, ELF5, ETHE1, IL27RA, PTPRE, NUP62, CRLS1, VPS35, SPIDR, USP11, TUBA1B, MBLAC2, KDELR1, HOPX, SPRED1, CD14, TRNP1, ATXN1, TRPM4, MRPS35, GLIPR1, DDX47, FES, PTPN22, RYBP, C1orf115, CTNNAL1, C12orf57, MAGED2, SLC5A10, SAMSN1, JPT1, SCIMP, FAM13B, ANG, DHRS9, SLC1A4, PCK2, IDS, ITGA5, PYGL, TRAF3IP2, TSEN54, CD99, FOLR2, GSTA4, DUSP22, FASTKD4, RAC2, SERBP1, FMO5, IRF8, LRMDA, ALDH3A2, HABP4, STAU1, PROK2, E2F3, SNX29, PHF19, MICAL1, INF2, EHBP1L1, PRCP, DMPK, PTP4A3, CDC42EP2, SEMA4B, NCEH1, ADCY9, RABGGTB, AQP9, CHST14, SULF2, CLEC4E, MGST1, NFATC1, MPND, CAPG, ADAM19, PLD1, MGST2, SLC36A1, MTPN, LDLR, PDHA2, FCN1, VEGFA, RHBDD2, CD47, TRAK1, MRPL45, ZMYND15, ARHGAP25, ZFP36L2, LTB, IMPA2, TBC1D10C, FAM111A, ERLIN1, TMEM97, SSNA1, NAGPA, SH2D1B, EZR, RPS19, SLC44A2, GPER1, PTPRO, INPP5D, SUN2, STOML2, TNFAIP3, HSPH1, ATP6V0A1, LGALS2, TUBB6, CTSC, LYST, PTGDR2, RIMKLB, RPS27L, IFITM2, ACVR1, KDM2B, FBXO38, IVNS1ABP, PRKCB, ODF2, MEI1, TBC1D10A, NHS, FNTB, MS4A4A, CIITA, DNAJA4, THBS3, TBCB, PGBD5, PMVK, H2BC5, CD33, PID1, TATDN1, HEG1, LAMTOR1, FAM193B, SMC2, FBXO45, ATG7, SSBP4, CREB3L2, THEM6, NUP214, ICAM2, PPM1F, RNF121, CAMK1, TPT1, AP1S2, XPNPEP2, GNPTG, TUBA3D, IVD, CD300A, JAML, LBH, RNASET2, YPEL2, ATP1A1, TFRC, POFUT1, MOB1B, RALB, HEY1, THOC5, ITLN1, SPN, SIDT2, MT1F, SIAH2, IL16, TBC1D14, SH3PXD2B, CLK2, LYL1, BCL2A1, FCHSD2, STK40, SORBS3, CCDC106, BLTP3A, BECN1, DNM1L, S100A8, IL3RA, MAP7D1, KBTBD11, YJU2, MARCKSL1, GSKIP, PTAFR, LRP1, LY6E, WDR1, DYNC1LI2, GRAMD1A, HDHD3, ARAP2, XPR1, NKG7, HSBP1, DEDD2, CREG1, SGK3, RUSC2, PRADC1, INSIG1, TUBA1A, PAG1, CRACDL, FERMT3, FAM78A, RASSF5, UBQLN1, MYOF, ACTN1, ADH4, CYP2S1, BABAM2, MS4A7, SLC37A1, SCRN1, NISCH, ESYT1, PECAM1, ADISSP, POLR2B, ATP8B4, APBB3, ADGRF4, HOMER3, HSPB1, SULT1A1, CD302, SLAMF6, APLP2, RAB27A, PTPN6, GALT, CYRIA, CDIP1, PHF21A, CREB5, SIGLEC9, TBC1D2, CES2, ID2, ITPKB, CRTC3, SYTL1, PLAGL2, WLS, RABGAP1L, ECHDC3, MRAS, PKM, MIDN, CCR2, TNFAIP2, TPP1, B4GALT1, PSG3, GPR137B, CDK2, PLA2G7, ABI3, CX3CR1, APOBEC3D, FAM162A, TMEM106A, GPI, IQCK, WARS1, FNDC3B, ZFAND6, ITPRIP, STK26, CLN3, SDSL, SLC25A42, F5, H4C7, PARP1, SEMA4C, TRMT1, EPB41L3, TMC6, ST6GAL1, TMEM115, CMTM3, LIN52, HDAC4, AMDHD2, SARM1, NPL, CCDC92, GLIPR2, CRISPLD2, EVL, PDLIM7, TRPM2, MSRB2, PCDH12, MNDA, AP3M1, RAB32, DPAGT1, TMTC1, LAMB2, GYPE, SFTPD, CPD, ACADVL, GRSF1, LCLAT1, PEPD, SPAG9, COMT, SLC40A1, RHOC, LAMP2, PHRF1, SLC22A5, FCGR3A, CYTIP, DUSP3, NARS1, KIAA0319L, TRIM36, TIMP1, ARL6IP4, KLF12, VMO1, PDE8A, SERPINB2, LPAR5, USP47, P4HB, STING1, KLRD1, GLTP, APOBR, ACOT7, MAFB, ITGAL, RAB37, SOX15, DCTPP1, CACNA2D4, SCPEP1, EIF4E3, CYTH2, IRF2BP2, ABCA3, TMOD2, RASA3, LST1, PLAAT3, DRAP1, MTURN, SEMA4D, KLHL22, ADPGK, SLC46A2, HAGH, CTRC, ZNF20, EVI2A, LILRB4, TSTD1, SLC25A12, CYB5R1, MTX1, PAPSS2, DGKD, STK32B, MINK1, DOCK11, ITGAE, ANXA1, KIAA0040, SAP30, EPS8, CXCR4, HSP90AA1, CREB1, SNRPC, OTOF, DYSF, CAMTA1, LILRB3, CTSK, FXYD6, APOBEC3F, RAP2A, TSPAN4, FCER1G, APEX1, PLCB1, SIRPB1, MVB12B, LRG1, USP3, HPSE, FAM13A, ZBTB7C, RNF175, RAPGEF1, KIF5C, MED13L, MEGF9, RNASE4, RPS29, HP, CCM2, AIDA, YIF1B, TLR6, CTSA, CMTM2, CD93, RNF144B, ATP7A, RBBP8, RBFA, RCN1, DBNDD2, ACTR3, RAB29, PRORP, RAB5IF, STAB1, SIGLEC7, HMGB2, GALM, LY86, PRPS2, AGTRAP, CD300LB, MGAT4A, JADE2, TSHZ1, TNFRSF10B, GALE, VASP, QPCT, TCEAL3, KDM7A, NSMF, LPAR1, ZSCAN9, LFNG, BLVRB, PTTG1, DSTN, ADAM10, LKAAEAR1, ACSM3, TLR10, RAB9A, CSNK1G2, TOP1MT, IFITM1, TBC1D8, HAUS8, MAP3K8, HCST, SLC26A11, NOD2, SLC37A4, TNFAIP6, ANKRD33, TMEM91, FCGR1A, TYK2, RFTN1, ADHFE1, FAAH, RAB40C, MBOAT7, BRPF3, PADI4, UAP1L1, SLC44A1, NAP1L1, IER3, NHERF1, RBP7, VAV1, LAT2, ARG1, OCEL1, CBX7, PIGB, DNASE1L1, HLA-DMB, BOK, SGSM2, BOLA3, NLRP3, TSEN34, ZNF235, TSPAN2, FAM20B, CYFIP1, TBCD, CD300C, ARID5B, FAM117B, ADM, PANX2, GCH1, SIAH1, RABEP1, RXRA, PLD3, F13A1, PAQR7, IL18BP, ASGR2, CTSH, PTPN1, CTSL, GAPDH, HEATR5B, RNASE2, DRC9, CSF1R, MACROH2A1, CARS2, CHCHD10, ZFYVE26, NT5DC2, TRMT61A, LMAN2L, C1QA, VPS29, TNFSF12, TMEM205, CD63, TNFRSF14, COPA, TNFRSF10D, CD36, JARID2, GRAMD4, RBM47, SNCA, PTGES3, PRPS1, SLC2A9, MPC1, DYRK2, ADGRE2, CYFIP2, BRSK1, UBA52, CAVIN3, SYNGR1, RNF126, DHDDS, SLC36A4, MAPK1, RUNX2, BID, SLC1A3, ST6GALNAC2, SLC18B1, CEACAM1, CCDC88C, KCTD12, FAM117A, CSK, ARRB1, VGLL4, CCDC90B, OXA1L, MAP2K3, SESN1, PLXDC2, STYK1, PDIA5, GPBAR1, TBC1D2B, IDI1, CXXC5, CYP4F22, ADGRE1, TGIF1, CIMAP1B, TPCN1, CLIC4, ADAM8, EDN1, CCND2, ATP5MC1, MTSS1, MYD88, DCUN1D4, ZNF467, TMEM183A, BBS4, SYT17, SCARB1, DENND5A, ST3GAL5, BAZ2B, GPX1, PRR5, SPECC1, SCYL1, MLKL, ADAM15, SLC1A5, MAP4K2, SIGLEC10, ZNF217, PEA15, CFAP36, MSL1, TNS3, IDH1, GRAP, EPHB6, SLC35E1, SELL, MT1H, S100A9, TMEM44, PSRC1, ZBTB17, LHFPL2, FOLR3, RET, P2RX1, S1PR3, RUNX3, VNN2, CPNE8, KLF2, NFE2, CPNE2, BHLHE40, KIF21B, CEBPA, PXN, PISD, PSTPIP1, DUSP5, SLC39A8, REPS1, CASP5, METTL17, NOTCH4, SLC38A2, PAAF1, TRABD, YBX1, CDC42EP4, CAPNS1, XKR8, ZBTB4, TNFRSF8, CCNY, MAPK13, ARL6IP5, MAP3K5, DENND3, F2RL1, RAP2C, CHST7, RASSF4, C5orf15, MYB, TMEM170B, PIK3IP1, CKLF, FAM167A, PITPNM1, PPP4R1, PKN1, TDRD9, PTPN13, P2RY10, TBC1D1, SVIL, SLC25A29, TRANK1, MS4A6A, ZHX2, ACAP1, GRN, SEC14L1, GRB10, PDCD5, CYP1B1, H4C12, RIT1, LRP11, ACKR3, RGL4, PDGFRB, GPS2, PITPNC1, RCBTB2, IFITM3, CLIP4, CD1C, RAP1B, SH3BP4, METTL9, L1TD1, CLCF1, BCL3, TOM1, ARRDC4, YBX3, PATE2, MAP3K7CL, CARD19, LRRC25, ATXN10, OLFML2B, GNGT2, MCUB, UNC119, CCDC12, MRPL33, OAF, PLP2, SLC22A15, FOS, GCHFR, ABCC3, ICAM4, LILRB1, UIMC1, PIK3AP1, AMZ2, FAR2, CLEC4A, VSIG4, HK2, FKBP5, MCEMP1, CAMK2G, CD163, BBS2, CERK, FGFRL1, KCTD15, OSBPL1A, WDR49, TPST1, HMGCR, HEXB, TMEM8B, DNAJB1, NFKBIZ, CTNS, DNTTIP1, RPL39L, IL1R1, HMGN2, NREP, FCGRT, MAST3, BMP1, CIDEB, MMP25, NME8, REPIN1, NEFH, RBM38, CCNE1, FZD2, PTGER4, CATSPER2, TMEM43, PGGHG, EML4, BIVM, FMNL2, FCGR3B, HADHB, GDI2, RBMS2, B3GNT5, PNPLA6, SAT2, HEBP2, ING2, IGFBP7, DSC2, IFT88, PRAG1, UST, HAT1, MBD6, C2CD2, ATP5F1B, ENTPD1, RAPH1, CLEC10A, UBE2J1, SH2D3C, PON2, CSF3R, GOT1, CCDC18, ZNF697, SLC16A5, SETBP1, RIOK3, CMTM4, PPP1R16B, STEAP3, CHST2, PTOV1, MOV10, BLMH, SIRPA, TTYH2, TAGLN2, NIBAN2, ADIPOR1, OSCAR, AOAH, CLEC4G, SERPINB1, GOT2, PNPT1, LMO2, KREMEN2, C10orf105, TMEM71, GLRX, PCNX1, BCKDHA, IFT20, ELMO1, IL21R, STX2, TEF, SHTN1, TSC22D3, RPL9, CITED4, MAGEH1, TSPAN14, RHOG, CORO1B, ENDOD1, FEZ2, CALML4, IER5, TIMP2, TST, APP, QSOX1, FHOD1, ATP6V1F, AGTPBP1, IL12RB1, BATF3, PARP15, TMEM107, BASP1, ULK2, C2CD5, BPI, STN1, LAMC1, NUP93, ALOX5AP, CALHM2, POLD4, SUSD3, RAB24, ATP1B3, PHF3, SLC25A51, AP2A1, STIM2, HTRA1, PSMD10, ZNF395, SGCB, PTRHD1, TPM4, RRAS, RBBP7, MTARC1, UBASH3B, CKAP4, FURIN, IL13RA1, GASK1B, VCAN, TMEM144, FLNB, TALDO1, CLEC4D, SEC22C, CLMN, SELENOW, NEK3, NTHL1, ST14, SLC6A16, MYO1G, MAPK3, LTA, HIGD2A, ZNF23, C1QB, MGAT1, TNFSF13B, TSHZ3, NCSTN, CD79B, PGD, RASGRP2, NDUFAF7, HK3, LYPD2, HLX, SKA2, SLC6A13, USP15, ACP2, TUFM, PICK1, CALM3, ZCCHC24, PARL, MPZL2, NCF4, GADD45G, S100A12, L3MBTL3, IFIT3, DNAJB2, KLF3, PPP1CB, CSTB, KIFBP, CDK2AP1, SERPINI2, RNF207, SCGB3A1, TRPT1, PMP22, SYNJ1, PDCL3, PGM1, FDFT1, PDRG1, RTN4, ZNF219, CEP15, NAALAD2, ELANE, SPTLC1, ANXA7, IL1R2, ALDH1A1, HLA-DMA, SYPL1, MAPKAPK3, AHR, AKAP11, ARHGEF18, CD1D, ULK1, GCNT1, SYNCRIP, MSRB1, SELENON, HMOX1, LYN, CNEP1R1, SOD1, S1PR4, ZWILCH, SYTL3, ADA2, PSMC2, CANX, RAP1GAP2, ITGB1, KNDC1, FBLN1, IGF2R, GDPD3, ZDHHC7, KCNIP3, TCIRG1, TGFBI, ARRDC2, NLRP12, HSP90B1, EPHB2, PLEKHO2, VAMP8, PLXNA1, PELI2, CPVL, CNIH4, LTBR, PDE4A, NRM, PIK3R2, CKS1B, CALHM6, YTHDF2, RNASE6, SLC27A1, CXCL16, NBPF20, ATP5MJ, CABP4, CDA, EXO5, HSPA8, AIRE, OSBPL7, BST1, TRAPPC10, TIAM2, KIFAP3, SETD2, SQSTM1, CIDEA, CLTA, LPCAT3, PDE8B, CEBPD, TMEM134, TESC, SLC2A3, RTN2, EIF4A3, ACSF2, FBN2, PRDM1

Column: 12859_2016_1457_MOESM2_ESM.xlsx-SAM-Wong-Gene_Name
Genes (2162): NOB1, PHF12, TYK2, PSMC2, PDGFC, CTSS, CACNA2D3, PKD2, GPA33, DEPDC5, LIN7A, SORL1, MRPL1, VKORC1, YPEL4, SH2D1B, FBXL6, EVC, OSBPL1A, SGSM2, FBLN2, ANTXR2, FCRL1, TNIP2, APBB1, PDZD4, INTS11, KSR1, UBASH3B, TSPAN4, EFEMP2, FANCD2, ADHFE1, RRP8, ARHGAP1, C1QA, ALMS1, ALOX5AP, TLN1, ACSL1, RTN4IP1, RAB38, PELO, ACRBP, S1PR4, TBC1D1, PLA2G7, AACS, LDHB, AIG1, DRAP1, YBX3, DEDD2, KDM2A, CCDC25, OSGIN1, RBM15B, RUNX1, FCMR, SNX2, INPPL1, TBC1D10C, TBCB, DIP2A, PNMA5, UBE2D3, ARSD, PLXDC2, FAH, VMA22, TRIM14, WDSUB1, IL22RA1, PLAC8, VPS54, ALKBH3, TCF7L2, SLC36A1, ATP6V1E2, SH3BP4, CFLAR, EPS8, PTAFR, GNA12, NHS, CD36, RNGTT, SOCS3, CD1D, OTULINL, GANAB, SNTB2, SLC27A1, CALML4, RUSC2, VAMP5, MTX1, CLIP4, COX20, CERS2, SLC2A6, NOL3, DPH5, NRM, NFE2, CDK2AP1, BAHD1, PCNX2, PARP8, BLMH, CIP2A, RTP4, SIDT1, POR, MDH2, HAGH, PAM16, CROT, RCAN1, PRDX4, UNK, MITD1, ZNF33A, DNM1L, ACSL5, TSPAN3, LANCL1, CFL1, TBC1D15, PNMA1, LPP, TNFSF14, RNASE3, ADCY9, WDR55, ST7, DGAT2, OS9, RHOC, MDH1, MBOAT7, RNF122, GIN1, OXER1, TASP1, TCF12, PIGH, NUDT5, HPRT1, EML4, NTSR1, OR10G3, RHOBTB2, FGFRL1, OSBPL7, ICA1, PANX2, HOMER2, SEC14L1, KRAS, SLC43A1, MRPL33, SNX11, CDH26, DDX47, HSD17B8, TBC1D14, WDR1, DYNC1LI2, RAB20, NCOA2, ZSWIM1, PDLIM5, QPRT, GUCY1A1, NTHL1, OXSR1, H4C3, ACP6, ANGEL1, CEBPD, H1-7, NBPF12, XPNPEP2, TNFSF8, TMEM167A, MAPK1, DOK3, KIAA0319L, RASSF2, ASCC2, ALG9, FGD2, DYNLT1, DTX2, SUN1, HEMK2, ANKRD13A, UBE2F, CREB5, MORN2, ISOC2, MRAS, HAUS8, IFITM1, EPHX1, CLNS1A, LOC728392, MED13L, ZNF503, MEX3B, SLC7A6, HIRIP3, BMP6, SLC22A5, SFXN5, CYB5A, RPUSD2, CLDND1, PKN1, PARL, DPY19L2, ACVR1B, QPCT, GLB1, RDH10, OGFOD1, CERK, CCDC14, KCTD3, KNTC1, EPDR1, TNFAIP6, SCLT1, BST1, RPL26L1, IL4, THOC7, SIRT5, LIN9, XYLT1, THBS3, GOLGA7, PIGS, MAST3, NUDT8, UGP2, FAM120A, TCEAL1, FCGR3B, PELI1, NOL6, MTMR3, RNF166, HES4, STAB1, SLC1A5, WDR5, ATOH8, TTLL4, ESD, ADPGK, FANCG, SLC35A2, LMAN2L, NDUFB9, EAF2, POP7, TMEM158, IL4R, LY6G5C, BTF3, BTG2, CD93, IFITM3, H4C12, MFAP4, HDHD3, TST, AQP9, RAVER1, PMP22, DSCAML1, ATP2A3, BCAP31, CDC123, DDX1, ADGRE2, MAPK3, APAF1, SAT2, FAM13A, TARBP1, SLC7A10, MICAL2, NRP2, S1PR3, CLEC4A, SRD5A3, PLXNA3, DUSP3, PIK3AP1, DCUN1D3, ATP6V0D1, COQ3, AP1S1, GSPT1, NR2C1, LYZ, TTYH2, MCM5, SIDT2, RPL13, SF3A2, GLRX2, SELENOM, HSPH1, FBXO9, CIRBP, MANBA, SLC25A46, ZC3H12A, UBE2J1, TMEM181, COMMD6, HELZ, TSPO, BICD1, FARP2, VCF1, SCFD1, STXBP2, MANEA, CHST7, LRP1, KCNE3, RAB10, ARHGAP4, GLO1, UNC45A, DLEU7, HP1BP3, MXD3, POGLUT3, STK25, NACA, ACAP1, HDAC1, DAPK1, DENR, CD2BP2, SLC22A15, PPARGC1B, ALDH9A1, SELL, NEFH, ARSB, DDOST, MRPL13, CANT1, PRR5, CYP2R1, CALM3, PRKAB1, ZBTB3, CD79A, ATP1B1, OR51B5, HEXA, SPRED1, CPQ, HTRA1, TSEN54, PFKFB4, ADAM19, TMLHE, DDB2, GRPEL2, ARHGAP24, ARRB1, MRRF, HINT1, CHCHD4, CRISPLD2, SLC16A5, OLFML2A, ADD3, SPECC1, OLFML2B, ARHGAP9, PDRG1, ARMCX2, CBLB, TES, DVL3, PLPP1, ADGRE3, DCTPP1, CEBPE, NECAB3, PLD1, CEP63, TSEN34, POFUT1, SNCA, ARSG, FNDC3B, TUBG2, S100A8, CCR1, TCEAL8, EVL, RUNX3, CALU, HSPB1, IGFBP7, CYTIP, KCTD20, CUX1, TSC1, TGFA, EREG, SSR2, RNF207, MAP2K6, B3GNT5, CCDC191, SNAPC5, SIRPA, SF3B6, MGLL, FBXO38, ABHD4, USP11, RHOT1, SNRPF, ZBTB45, LTB4R, ZNF703, BCL3, SSC4D, PDK4, USF3, SLC67A1, USH1C, ADAT1, PRKAG2, FPR1, ZCWPW1, CCDC12, CCNB1IP1, ATP5F1B, MSR1, SLC35E4, AKR7A2, PRDM8, SOX15, PDE8A, OSTC, SLC2A4RG, TMED10, ARMC2, TMX1, GABARAPL2, SCPEP1, SLC6A16, CKLF, TOR1A, SLFN12, EIF2S3, IL21R, TLR10, GPBAR1, ARPC1A, ELOVL5, TM6SF1, VEGFB, BRF2, PTPRO, TIMP1, PLCD4, KCTD15, UCK2, STK32B, RAB43, NDUFA2, CPM, CSF1R, CCNQ, SPATS2, SIGLEC10, GPX7, LIN54, AHNAK, JARID2, MTHFD2, ZBTB20, FBP1, NIBAN2, ARMCX5, RPA3, OR52B6, CSNK1E, EPB41L3, THBS1, FAM8A1, HMGB2, PEPD, FTCD, ZNF281, APP, MAP3K1, ODF2, MARS2, AK2, FGR, ST6GALNAC3, CUL2, KDM1B, MKKS, NT5DC2, SH3RF1, SNED1, FH, AP2A1, QTGAL, PSD4, RTN2, GTF2F1, LMCD1, PPM1L, ECH1, HSPBP1, ISCA2, NDRG2, MRPS18B, IQGAP2, IVD, TUBA1B, CD300A, GNA15, ANKLE1, EFHC1, RYR1, TNFSF12, MPP7, ZNF18, POFUT2, CD79B, UBL5, DDX50, SLC26A11, SESN3, ST3GAL5, IL13RA1, FOXC1, GPKOW, GDPD3, CLN3, PTP4A1, MRPL55, XYLT2, TTYH3, NDUFAF2, ID1, HS2ST1, ZNF296, BIN2, ZNF701, DPM3, GRK3, ZNF41, ADAM28, TIMP2, PLCB1, NT5DC1, TOM1, MRFAP1, DRG1, DGKA, RELB, STN1, UCHL3, FHOD1, NBPF10, ZFAND1, UCKL1, PTPRA, GOLM2, TCTA, RAB40C, JADE1, GATAD2A, SAXO6, ERP44, GBE1, TNFRSF14, PDIA5, RNF19B, CTAGE1, P2RY8, MPO, ITGAL, SPAG9, CTSG, GPR65, NSMCE2, BBS4, UTS2, C5AR2, TRMT1, NT5C, SLCO3A1, GCHFR, RPL9, LIMS1, SP140, SPN, FLOT1, DOCK10, RPL17, RIPOR1, GKN2, SMARCA4, SECTM1, CCIN, IDH3A, CMTM8, ELMO3, PXN, CCDC66, NFU1, PHYHIPL, PTPRC, WLS, ACTR10, KIF23, ABR, RAD51AP1, PITPNM1, P4HTM, ATG4C, YWHAH, LRRC49, RAPGEF1, ORMDL2, WDR49, GAS7, ST6GAL1, COPS7B, MIF4GD, TNFRSF9, TIPE1, AOAH, PPIA, RPF2, MPG, RAB8A, LILRB1, CSK, MBD6, OCIAD2, ACTR3, BATF3, AP2M1, PCTP, AGO4, NPAS2, MERTK, NABP2, SGK3, HSD17B6, LGTN, SHROOM1, CAST, KLHL22, NUTF2, PNKD, DDX41, VNN2, TCIRG1, MED9, GCH1, PRR11, TBC1D8, NAGPA, HTR7, ZFHX3, FGF11, MBD4, KLF2, MYCL, JAML, HAL, PSTPIP1, VMP1, F13A1, SLC11A2, NKG7, CERS5, SNRPA1, ANXA1, MLKL, BRIX1, ADCK2, TUBG1, SMC2, PLP2, PLVAP, SFI1, PSG11, CHPF2, PGRMC1, CDKN1C, CAPNS1, SLC39A8, BASP1, WDR86, CNIH1, NAIP, NRP1, CCDC90B, F2RL1, DTX4, SUN2, IER3IP1, UBE2L3, SLC25A12, ATP6AP2, CELSR2, SEC24B, RNASET2, FAM111A, TRPV2, CUEDC1, TRAF3IP2, SASH1, KCNQ1, DDX28, PCNX1, SCIMP, TSC22D3, PTMS, SYT17, BCKDK, ETS1, SYTL1, NPLOC4, NMRAL1, CLEC5A, CCDC24, EIF4EBP2, SPI1, PAM, MAP4K2, TIAM2, PIAS4, CEP85, SHTN1, POLR1D, MYD88, SRSF8, BABAM2, SERPINF1, VAV1, NOXA1, TJP2, LAMP2, WAC, MAGED1, TRPV1, NCOA4, CYB561A3, PGAM5, APBB3, TRIOBP, ABHD6, ACO2, ACSS2, CIDEB, TAF10, IL1RN, IDH2, PHTF2, ERGIC1, CEACAM1, TM9SF1, SKA2, CLYBL, SCNN1D, HNRNPC, PNPLA2, IL12RB1, YPEL2, TMEM144, SIGLEC7, SERPINB8, SLC1A4, UTRN, PLD2, ARAP2, APOO, RANGAP1, DUSP7, PTPN9, MAP4K4, HNRNPLL, P4HB, SNX33, ZNF629, ZBED3, ACOX1, SDC4, GPX1, ZNF350, CEPT1, CYB5B, SLC2A14, IKBKE, GOT1, SFTPD, PLEKHM1, KRABD3, RNF130, SLFN5, VEGFA, SCYL1, TFDP1, HRAS, RECQL, VPS13B, RBBP7, KIR3DL2, FZD2, MSRB1, JPH4, FAM20B, OSM, XPNPEP1, FBN2, ID3, AGRP, DGCR2, FASTKD4, GBP5, ITGAM, PTPN13, SH2D3C, IFT20, TPM1, KLHL30, DNAJA4, TUBB, HAX1, BTBD2, CMTM2, PRDX1, PTGER4, PTGES3, CXCR2, IQCK, LRRFIP1, SMPD1, FMO5, PTP4A3, PSMD14, MCFD2, CLIC2, SMYD2, KCTD9, ARMCX6, RILP, ARV1, LONRF3, BTAF1, SNAP23, CKB, PRKD2, UNC119, TXNDC12, MPDU1, ARHGAP42, CCNY, LPXN, CYB5R1, RASSF8, PCK2, RABGGTB, VIPR1, MRPS30, CNFN, SRI, UBE2N, EBAG9, DDX3X, PEX7, IER3, MORF4L2, MBTPS1, NGDN, MVB12B, PPFIA3, GPR160, MPZL2, MIPEP, MAT2B, KLHL2, GPATCH2, CCDC91, DSTN, ZMIZ1, FAM32A, UBE2T, ELANE, EVI5L, TALDO1, TMEM71, RPL37, POLR1H, BTNL3, SAP30, TRPV6, USP48, CDC7, LYL1, ARHGAP27, THYN1, BNIP3L, RFFL, ZC3H8, NAAA, RUNX2, CREG1, ATM, SLC19A1, RAPH1, CBR1, C1QB, GNGT2, CAMK1D, ZWILCH, EXOSC10, MAGED2, APOBEC3F, MMP9, A3GALT2, ABI3, PLCG2, KIF27, KCNK13, NCSTN, CTIF, FAAH, SESN1, RNASE4, ZNF25, CLEC7A, IL1R2, PSMD11, CASP5, ASB9, APH1B, STOML1, SLAMF7, ETV3, CEP135, TCEAL4, DHRS7, LRRC45, CREB3L2, MICAL1, HSD17B11, MOV10, CCDC92, TRIM25, OSBPL5, TPCN1, ATP1A1, PWWP2B, BTN2A2, TDRD1, GLIPR1, MACF1, FMNL2, MRPL22, SYTL3, PTPN23, AIFM1, ATP6V1F, PDCD10, ITCH, TSSK3, LILRB2, VPS37C, CAPZB, IRF2BP2, CRYGN, PSMD10, RNF213, ABHD14A, APLP2, YIF1A, SF3B4, PPIF, NUP107, NR3C1, SLC9A8, SELENOS, ZNF664, PAPSS2, PDE7A, POP4, JAG1, ARHGAP10, COQ7, RIMKLB, SCRN1, OPLAH, GCNT2, CSTA, MBNL3, SIAH2, GYS1, MCM7, POMP, MAPKAPK3, TMEM129, PECAM1, MBOAT2, YIF1B, RASL10A, BATF, PTGDR2, CYB561, ANKRD34B, TSR2, B4GALT5, TMEM14C, CYB561D2, MS4A6A, CCT2, CAMK1, ZNF484, DTNA, ALG13, SLC36A4, KLF10, TMX2, PARP12, TDRD9, IHH, IFITM2, RAB3IP, ITGA4, OGDH, IFT88, MGST2, COQ8A, MFSD2A, GCNT1, RAB11FIP1, LARP7, PCBP2, CD44, SPR, ITGAE, NIF3L1, ANKFY1, EPAS1, GTF2A2, ADGRE1, FNBP1L, ZFP36L1, E2F2, ILF2, TCP11L1, FUZ, TRAF1, SLC46A1, TAS2R14, RFC4, UBE2D4, PPIB, MGST1, POLR2A, HSH2D, CLEC3B, POLR3B, CTSK, IGF2R, SLC9D1, ARF4, RPL34, TWF1, SERF1B, CDKN2C, OSBPL9, FOXO1, EMG1, TSPAN16, NUP93, ADAP2, CCNG2, TRPM4, SLC1A3, DUSP22, NSD3, DEDD, PEDS1, RCAN3, TIMM23, PDE4A, PTPN1, ANPEP, CASK, PLAAT4, AMDHD2, RARRES1, FDFT1, TJP1, YTHDF1, GBP4, CES2, NFATC1, GM2A, PAPLN, PLAGL1, IFT122, DSN1, RUNDC1, QSOX2, TNFRSF10D, CDCA7, HNMT, HSD17B4, SLC9A9, SRGN, E2F3, ARHGAP17, ICAM2, DBNL, SPOCK1, TEX2, PCGF2, MTA1, HACD3, FNDC3A, ZNF467, CDKN1A, SNAI1, SERPINI2, HK1, DTWD1, IFNAR2, E2F1, FBXO34, PADI4, CHCHD6, GATB, SRGAP2, PTGS2, REPS1, BID, PIGC, CD14, ADRM1, CUEDC2, VIM, VAV2, IMPA2, ACYP1, CX3CR1, PMF1, KDM4B, DPYD, ABCF2, FCGRT, NKTR, SRPRA, ABHD11, LFNG, SRSF9, AATF, PIEZO1, CASP3, SP110, ORC5, ATRN, ANG, MTG1, GMPS, SCARB1, HOMER3, GUSB, SYNGR1, GLT1D1, COMT, FAM89A, EIF3G, AMOT, FOLR3, HIF1A, ACOT7, RAB13, GNG7, PPM1F, SLC25A29, ADIPOR1, LNPEP, RNF41, HDHD5, RHOG, FZD1, PSMB9, CERKL, ATP6V0A1, RTL5, RFWD3, SNTB1, RRM1, PLEKHO2, WDR70, DPY19L1, PTPN22, TMA7, NAALADL1, CACYBP, SERPINB1, STIMATE, TACC3, LGALS2, LIG1, KIF13A, CCND2, RNF114, MME, SLC24A4, RPS6KA1, RABL3, GPR137B, RAB3GAP1, APOBEC3G, P2RX1, GMNN, CTDSPL, METTL9, MYO1G, RNF7, PTPRN2, FUCA2, CAPG, MS4A4A, MRPL15, MSH5, MRPL30, SFMBT2, CNOT2, SEC22B, ANKRD36B, HP, RNF144A, MFSD1, TRIP4, GAPDH, SLC71A1, ACAT1, RPP25, COCH, GSDME, TXN, TMEM43, CPAP, KCNA4, PIGU, ANO10, AQP12A, IFFO1, ACO1, CAP1, SPINT1, CD33, SLC35E3, YPEL3, VCAN, VAT1, LTB, HEBP1, UBE4B, GFOD1, C2CD5, RAC2, ZFTRAF1, NUP214, FERMT3, PFKL, ZNF555, PCSK5, TXNL4B, TADA3, SEC61B, GRN, ARF3, SRPK2, SGMS1, CATSPER1, PXMP4, KMT5C, FURIN, RGS2, RAP1B, EIF2B3, CORO1B, RAB3B, PLCD1, PHF21A, SLC38A2, MARCKSL1, ALCAM, TSPYL2, FAM117A, SVIL, GOSR2, MACROH2A1, HEXB, PLAGL2, GALK2, PMVK, APOBEC3C, GALE, PSMC5, CTNNBIP1, MADD, METTL2A, COMMD7, BCCIP, RSRC1, HIGD1A, PEBP1, VILL, NOD2, ITM2C, F11R, CDH12, NCF4, UPRT, SERPINA1, BRD9, CENPE, CUL4A, EZR, UAP1L1, ORAI3, PRDM4, NLRP3, NFAM1, FHIT, KBTBD11, TPT1, HCFC1R1, FGFR1OP2, SOD1, PHAX, RABGAP1, SCRG1, PRDX5, SFXN3, SUMF1, CRTAP, IER2, ZDHHC18, ESYT1, DOK2, PCGF5, PDPK1, IL17RC, S100A12, NAP1L1, SOAT1, HSD17B12, FLT3LG, ATAD1, APBA3, TUT7, DNAAF19, CTBP2, CYP2S1, DYSF, TRPT1, CYP20A1, P3H3, SLC25A5, CSTF3, ATG3, RCBTB2, NRG1, IER5, CD300LB, CLCF1, VPS29, LXN, USP7, C1QC, GABBR1, NPC2, EIF2B5, RHEBL1, ARHGEF18, PPP1R3D, FBXO4, CSPP1, TXNRD2, NMI, ZNF217, PSMD12, SNAI3, CD47, SYNJ2, PLIN3, TMEM119, KEL, FSCN1, RIT1, NR4A3, ATP5ME, RNASE6, BLOC1S4, ASGR2, SETBP1, F8, TMEM121B, GPI, ESRRA, BAIAP2L2, PIGY, SLC40A1, EIF4G3, TMC6, TSPAN2, CPNE9, SDCBP, TATDN3, SMN1, GALM, DAGLA, MLH1, PARP15, MGAT4A, PSMD1, EPN1, TOMM20, ENDOD1, MSRB2, ADAM8, TRAK1, TNS3, SLC2A9, PLD3, RPS13, FCHSD2, SLC2A3, ATXN1, RASSF4, GPAT4, MYOF, RAB29, OGFRL1, NETO2, RBX1, PRIM2, UBTD1, CABP4, PI4KA, CLEC11A, GLUL, ADA, TSPAN14, GET1, NFKBID, PGA3, ENPP4, ZNF622, GLRX, UIMC1, TNFRSF8, PSMA4, RHOF, THOC5, APOBR, KCTD11, CPAMD8, PXK, CHPT1, ANKS1A, USP10, HBEGF, CKS1B, UST, ACOT9, TATDN1, NSMF, AP1S2, ETHE1, RPF1, MED28, H2AJ, POU6F1, PLXNA1, KIR2DL3, ZMYND15, PHETA1, TUG1, CXXC5, UBA52, BPI, RPL31, TDP1, PDE4B, LRR1, CDH23, PLK4, NVL, ZNF219, ITPK1, OAS1, CRACR2B, RGS19, MPZL1, EMP1, ASPHD2, PTGES, IRS2, MOSPD1, TRMT112, MAPK8IP3, GPR141, PARP1, FANCI, CEP192, CNPY2, PGM1, SPINT2, RABAC1, SLX4, RUSC1, EMB, SLC3A2, ABCC6, TAPT1, AGTRAP, TK2, SURF4, CLMN, SLC43A3, RASGRP2, HIC2, PNMA3, ZNF142, NDC1, TAGLN, GNPAT, ELF4, ZNF277, F5, TMEM175, ATP13A1, RYBP, CCNE1, AK4, COTL1, TKFC, AGPAT2, ENO3, UBE2Q2, CD84, STEAP4, CYP27A1, PDGFRB, MAP2K3, FUT7, SAG, FLT3, IKZF4, CRELD1, MRPL45, PON2, PDHA1, ZNF689, RAB27A, HSPA8, RPL7, NOTCH4, TGIF1, ITLN1, TBC1D2, KCTD12, NBPF1, FRYL, COQ9, PGM2, GJA3, TLR1, TRANK1, CLTCL1, SSBP4, SNAPC2, TBCD, MAGEH1, RARA, IQCB1, CKAP4, RIN1, ATG9A, TKT, FLNB, SSR1, SEMA3A, PSTPIP2, GCOM1, RAB11FIP4, PCYOX1, NCKAP1L, PAQR7, STT3A, KIF20B, GNS, ANKDD1A, CARD9, LIMK2, DSC2, ADORA3, CASQ2, SEMA3C, HMOX1, RFTN1, RNF24, CSTB, GNL2, NME8, EPHB6, SHKBP1, TELO2, DCTN4, MNDA, IFT52, PAQR3, MED27, STIM2, TENT5A, SLC2A5, PHF19, ZIK1, SLC46A2, PARD6A, RNPEP, HLA-DMB, SLCO4C1, CPNE8, XBP1, NDUFA6, MVP, GLYAT, POU2F2, HIVEP3, NME7, TRPV4, PCDH12, RNF149, VDAC1, IL6R, LYN, STK10, GNB1, MTSS1, CENPU, CCDC34, ANO6, FES, TNFRSF1B, SLC22A16, IFI30, ANXA7, NFIA, RPS6KA3, SGPP1, PPP3CC, FRMD4B, IL17RA, RRAS, ZNF366, TBC1D16, ICAM4, CDK6, PDCL3, ARRDC4, MAF, ATF7IP, FXYD6, KIF3B, GALNT10, KIR2DL4, ZNF101, MLX, BLOC1S6, CXCL16, SLC25A25, APCDD1, PDLIM7, PLEKHA5, SWAP70, CPNE2, CYTL1, ALDH1A1, STARD8, ARHGAP21, HEATR5B, STK32C, AGO2, INSIG1, PAG1, CRYBB1, RASA3, ME1, C5, RBMS1, BOLA3, TREM1, DHRS7B, SNRPB, FAM20A, ZSCAN9, DPP7, ARHGAP6, LAT2, GK, VWF, PRPF19, OAF, LYST, EIF5B, LYPD2, CYP4F3, FAM89B, TMPO, RGS12, HDAC4, SYNJ1, PIK3CG, RALY, ZDHHC24, LMNB1, TOP1MT, CHCHD7, UNG, TIMELESS, TRIB1, MRPS35, ULK2, GNB1L, TNFRSF25, BIVM, NFYA, BIRC3, OAS2, SLC2A8, RPGR, TIMM22, RFNG, RHBDF2, ALDH2, EIF3D, GCA, ERF, HGF, ADGRL1, STX3, RPL22, FRG2, NQO1, TRIT1, IFIT3, PTOV1, H2BC5, PATJ, SAAL1, BCS1L, ABHD5, CCR2, CCDC106, PTPN6, CITED4, CLEC6A, PYGL, NRGN, CEACAM3, COL8A2, SLC44A2, UBXN8, FANCL, PRKCB, HIVEP1, EIF4E3, CTSL, ATE1, IRF1, KAT8, HSBP1, CYP2U1, CDC42EP4, XRN2, CBFA2T3, ZP3, AIF1, CNBP, UBR4, EIF3M, LY86, CPVL, BTK, SRBD1, GTF2IRD2, CAPZA1, NDUFV2, GNG10, PLAAT3, DOCK11, KIAA0040, NEURL1, CLEC1A, CYTH4, PLPPR2, BRD3, CCDC18, RNASE2, SLC25A15, PTP4A2, NIBAN1, MTPN, CD99, UBLCP1, PDE8B, CYFIP2, TNFRSF10B, TSHZ3, MEA1, ZNF385A, TMEM205, HINT2, MPZ, TSPAN32, KIFAP3, LASP1, DECR1, SDF4, PRIM1, AIP, NISCH, PSRC1, AHSA1, CTNNBL1, MTHFD1L, CSNK1G2, LOXL3, CSF2RA, AGTPBP1, GIGYF2, SMARCD3, DAD1, URGCP, MMGT1, MS4A7, KCTD5, ATP1B3, MAPK14, PPP3CA, DGKD, ZFYVE21, EDEM2, BATF2, LY96, H4C1, PAOX, HDGF, NECTIN1, CTSC, GBP2, CAVIN3, RNASEH1, ZBTB4, GATD1, PPCDC, PRDX6, MLF2, SCGB3A1, SF3B5, SNX5, PHF20L1, TMEM87A, CDCA7L, MYO18A, LST1, AMT, HPSE, PTDSS2, WARS1, MAP4, IDH1, SH2B2, MAFG, TRAF5, PGD, POLE4, AZU1, SPRYD3, MYL6B, RIPK3, CAPN5, CDC37, MYBPC3, MTCP1, PILRA, GMEB1, SAT1, NTAN1, KPNA4, ZNF341, MLLT6, GPR174, LCP1, TFEC, RET, CDKN2AIP, SMC4, SATB1, FCER1A, CRLS1, LAMB2, ZDHHC14, SIAE, SERPINF2, TCEAL9, SEC22C, HAVCR2, CACNB4, CORO2A, ITGB7, AKR1B1, SLC37A1, RMND5B, CUTA, UBQLN4, CMTM3, DOCK5, KMO, ATOSB, SEZ6L, ZDHHC3, LGALS3, PNPLA6, IVNS1ABP, PECR, ACP2, NFIX, DNAJC10, EIF3L, MITF, PLAUR, RETN, FAU, CD163, MTARC1, RPS19, FBXO31, CSTF1, SLC35D2, SLC12A6, LGALS12, IGF2BP3, NCF1, TGFBI, PIP4P2, TUT4, RNF217, CCM2, FAM151B, LRRC25, TBX19, ETFRF1, MMP25, CD302, LATS2, AGAP3, PRRG4, ARPC2, MBD2, ACTN1, REPIN1, IL23A, TCEAL3, ZNF395, CYBRD1, DENND2B, CPD, TWF2, TRPS1, ORMDL3, MOB1A, DISP1, RABGGTA, CCT6A, MUSTN1, RHOA, CCT7, SGPL1, CYP4V2, PIP4K2A, GMIP, SULT1A1, PGBD5, BCKDHA, CRIPT, SLC4A8, TNF, VPS35, GNPTG, POLK, GPT2, TMEM131L, MGAM, ACAA1, NIT2, BAZ2B, HIGD2A, SFT2D2, MPST, CNPY3, SERP1, DHPS, NFX1, LPCAT3, CANX, RPN1, DGUOK, FOLR2, CD40, BMP2K, EVI2A, SCNM1, MFHAS1, SLC25A37, S100A9, SMIM3, PSMA1, NLRP12, DOCK2, CALHM2, FXYD5, SDCCAG8, PIAS2, RASA1, SH3KBP1, MLC1, ZDHHC5, TRIM6, CLEC4D, CSF3R, PPP4R1, PRRG1, AFG1L, USE1, BBS1, GDPD5, SOD2, CCND3, PISD, HEG1, BEST1, VDR, IRAG2, RPA4, KLF12, XIAP, SH3BP1, TPM3, ABCC3, HMGCR, NFATC3, PTPRE, COX7A2L, NUCB2, TMEM237, WASHC3, CDK2, TLR2, PWP1, MT1F, TRIM7, CYP1B1, TBC1D10A, ITGA5, LAMC1, HYCC1, SLC44A1, SLC29A1, POU2F1, PLXNB2, R3HDM1, MCM4, GRAMD1A, RNF121, HCK, RBMS2, H1-10, PAAF1, SAMD1, ZNF280D, LPGAT1, HABP4, EPHX3, MAPK13, GPR183, CAMK2G, TRERF1, RBP7, DNAJC9, IL3RA, KIF3C, STARD10, SLC22A4, IFT57, SNX24, ABCA6, TADA2A, CLEC4E, SLC22A17, UBFD1, STING1, RBKS, PKM, BANK1, ALDH16A1, SLC25A1, ENTPD1, CDK2AP2, PFKP, TMEM134, CNIH4, CMTM4, CAMSAP1, ITFG1, THBD, RPGRIP1, CKM, ATP6V0B, ASAP3, MSMO1, COLEC12, RGL2, PELI2, CEP164, SULT1A2, NR1H3, ST3GAL6
